Paper: PMC5004279
Gene lists read by software from the paper's tables and supplementary files (Rummagene). Names were converted to human gene symbols, whatever the organism studied; row order is not kept.

Column: 13059_2016_Article_1041.nxml--Gene_annotation
Caption: identified 25 DMPs associated with schizophrenia passing our stringent experiment-wide significance threshold (P < **1**)  Schizophrenia-associated differentially methylated positionsFAM126APPTC7GYG1SIK3USP36EHD1ITGA11FAR2IL15GNB5TRAF3IP3MED22AIM2FBXO10DDOTNFAIP8
Genes (16): PPTC7, TNFAIP8, ITGA11, FAR2, EHD1, FBXO10, GNB5, IL15, AIM2, DDO, TRAF3IP3, HYCC1, SIK3, GYG1, USP36, MED22

Column: 13059_2016_1041_MOESM2_ESM.xlsx-TableS1-Gene_annotation
Genes (962): IWS1, PTPN6, ZCCHC14, CYP4F22, BARHL2, PNPLA8, MNDA, RAB1B, RCBTB1, RAB40B, MCF2L, YTHDF3, RNF130, HTR1A, MYO1E, RND3, GPR149, CCDC88C, PEBP4, MOSMO, MBTPS2, VTI1A, ANKLE1, IL13, GRIN3B, NPHS1, PROS1, ICOSLG, ILKAP, MCPH1, FLT1, PDX1, CAMK1G, ISG20, VPS53, AFF1, NUDT15, CD177, DNAJB6, ACTRT3, CFTR, SLC35F3, HK2, TMEM139, ANPEP, DNAJC5B, NFKBIE, TSHZ1, KCNH8, PINK1, SNORC, JAKMIP2, SEMA3A, ETS1, PLEKHA1, NAV1, LBH, CEACAM4, WDR20, PI4KB, CEMP1, CCDC146, DLST, AIM2, PPFIBP2, DAPK1, OR52H1, ATAD2B, FBXO10, LSM4, NME6, GALM, SPRR2D, ARHGAP19, KCNV1, ARHGAP18, ZNF512, PLK4, KAZALD1, ATP1B2, GRHL1, IL26, ALKBH8, KMT5A, ERO1B, EEIG1, PXDN, IMMP2L, PRSS37, GRK7, CCDC85A, BHLHE41, TNS3, IKZF1, RAB11FIP4, GPHB5, BDH2, PRSS23, GJA5, ACTR5, COL1A2, SMYD2, BCL3, VRK1, HEATR1, ZMYM4, LOX, USP51, MYBPHL, DCUN1D1, ZNF816, TCN2, HS6ST3, FLI1, OR5AN1, HYCC1, CLIC3, VWA7, LMTK2, ANKRD11, LSM10, MIDEAS, SQLE, HOXA7, BFSP2, ATP9A, ENPP6, HYAL1, ABHD8, SLK, CMPK2, DNAAF3, GTF2E2, PRRC2A, ZNF775, ASCC1, ITGA4, PRKAB2, IRF6, ETV5, TBC1D13, MID1, FRMD1, MED27, SPPL3, IBA57, MACROD1, ZBTB11, RRP15, GAD1, GJB5, MMEL1, FLOT1, CFAP20DC, WWC3, FAM163A, USP36, GALNT7, MSANTD2, TEAD2, SPEF2, C1orf53, CUL5, ADCY9, CXXC4, SH2D3C, STK24, FOXP1, SERF2, MED21, FBXL7, ZNF335, MIGA2, GP5, ZNF469, ZSWIM6, SCMH1, CENPF, EGFL8, ALB, FBN2, RAI1, EPC2, EIPR1, BMP6, SYNDIG1, TOR3A, NID1, FGF23, ZNFX1, ASPSCR1, HOXD10, CFAP97, CACNA2D1, PRKCQ, TMEM168, GNG12, NRROS, PPA1, COA5, CPNE8, SLC12A7, PTDSS2, HTR6, TSBP1, HOXB3, KDM6B, SLC3A1, MAP3K5, CNOT11, TRIM27, TLR9, NRG1, WNT3A, ELOF1, PRICKLE1, DMXL2, GTF2F2, TBC1D9, PRAG1, SPIDR, F2RL3, QTGAL, COL5A1, TAFA2, SPMIP4, DPP4, RICTOR, AQP2, TSKU, PTGDR, LAMA1, FRY, EXOC5, WDR36, SNX8, MPHOSPH8, AMFR, RAB21, GOT2, SPRY1, NT5DC1, RPS23, TRIM26, STK32B, CARS2, NEDD9, TOPAZ1, CCNO, PIK3R5, EHD1, SLITRK3, GDE1, ADGRB2, ASH1L, PXDC1, SLC11A1, FAM174A, ZNF24, SCAMP1, TTBK1, IGF1R, TIE1, PRMT8, LONRF1, TUFM, SLC43A2, WNT6, APCDD1L, CEP70, SDCCAG8, ZCCHC24, SLC26A7, RBX1, ID3, SHROOM1, TOX, KLHDC8B, PLEK2, GYG1, TRPC3, BASP1, ZFPM1, GULP1, CA3, P2RY1, MTHFD2L, SEC63, TALDO1, DAPK3, APC, HS6ST1, KRT2, CABP1, CHST2, RNF139, ZNF354A, ERF, CRYL1, MCC, CIROZ, KANSL1, LRP5, TMEM39A, SECTM1, LMOD1, MTURN, SEMA6C, FRMD4A, ADAP1, CDK6, FAR2, PFKP, USP25, ARID5B, RFT1, PRKCA, RPF2, SEC16A, HS3ST4, EFR3A, CHSY1, SCARA5, CRIM1, SND1, SEMA3E, ITPR3, S100A8, ZAP70, PDGFRA, DIPK2A, AP2A2, USP45, NAA25, SLC16A4, PNP, ALAD, NTPCR, ST6GALNAC3, PARP10, DNAJC10, GALNT10, ITGAD, TSNARE1, SNX10, CNTD1, IKZF4, MALSU1, C5orf58, FARP1, HCFC1, BAHCC1, AHNAK2, SLAIN2, SBNO2, TTC24, ELF1, FILIP1, FBXO3, FZD1, LCORL, MRTFB, ITPR2, IMPDH2, XYLT1, ATG4D, KCNAB3, SMCO2, SAMD7, SOX15, CDKAL1, ANXA4, MX2, TMEM209, TNFRSF1B, MMRN1, TRIO, SLC38A2, EDIL3, BLM, RBFOX3, KCNE1, DPY19L4, ZNF311, NOS2, COL9A3, KL, NWD1, PHACTR1, ZNF331, LRRC4C, PTGER4, ATOH8, COBL, WDR33, GCN1, CCAR1, HCRT, DGKQ, BNC1, ZMIZ1, TEX30, PRPSAP2, MAPK8IP1, KLHL14, STAMBPL1, LOXL1, EHBP1L1, BMPR1A, AGA, TIPE3, LZTS2, CACHD1, XRCC5, NRBF2, SUGCT, RHPN1, EXT1, ZBTB9, RAB18, EOGT, MON1B, PPTC7, TAF4B, ITGA11, ORAI3, GHR, KCNK3, HDAC4, OR2B6, YEATS2, SKI, RBFA, TMEM52, FBXO8, NUP93, GBF1, ANK3, BBOX1, TBC1D20, DNAJC19, PIK3R1, VSTM1, CAVIN2, ZMYND19, MAST3, PIK3CD, DDX60, ALX3, CLNK, SOX17, SLC7A5, RAB3GAP1, SLC25A20, SCN4A, BRD2, RPS6KB1, CNOT12, PDE3A, LY9, BMP8B, CCL2, EP400, TFR2, ETV6, NIPAL1, CCDC27, MAK, CD7, NAPA, MTCH2, KRT28, NDUFB7, NIBAN1, PYROXD1, CARD14, TMX4, MUC5B, FLT3, ZFP1, TTL, GDPD5, NMD3, ARF4, SAYSD1, KIF26B, EXOC2, TAF4, P4HB, GRAMD4, UGT8, OR10X1, PGLYRP4, RAB3IL1, GOLGA6A, EPC1, IFNG, FAT1, PLEKHO1, METTL8, COL23A1, KLF4, CEP152, GAN, GET1, ELOVL5, SLC19A1, OR6C4, PRMT2IP, LMTK3, ADGB, C12orf71, MACF1, CCR1, VAT1, JSRP1, UBE2Q1, ACBD6, GBP7, NSUN2, FEM1C, PGM2, ZBTB48, MYH7B, HLA-DPA1, NUP153, RLF, SLC52A2, NICN1, SMYD1, CYTH4, SCFD2, SPINDOC, COQ8A, DNAAF5, CCDC154, SLC32A1, TAS2R40, LYRM9, CPEB3, FAM117B, BCL9, STX1B, CDK14, RCOR1, RIN3, C5AR2, MAN1C1, DVL1, ITFG2, FMNL1, LRRN4, MYO1G, AARS2, KDM4B, CBL, ROCK2, CCDC185, TAOK3, PRDM11, NKX3-2, DIP2C, RNF115, P2RX3, NKD2, CDK9, TSC22D4, SCO1, MNT, JARID2, PADI3, BPIFB3, DHRS4, BIRC6, SART1, CLPB, FABP5, BCAM, IRS2, MCM3, ICAM3, HS3ST3B1, CXCL6, CWF19L1, ABCC3, BTNL2, GMDS, FASN, IFITM1, IFRD2, ZSWIM8, GPR15, PER2, OR51L1, CYS1, HLA-DPB1, ARHGEF17, GPR65, NHLRC4, AP3B1, RNF150, HLA-DMA, CLBA1, TTC4, ABHD3, JAK3, TRIM62, ZFPM2, AHRR, SMG8, TCF25, TRIB3, CYP1B1, DENND4C, KANSL1L, ALPL, CAPN8, C17orf67, VTCN1, TENM4, INKA1, PIK3R6, AMOTL2, CYP2C8, ZNF749, DYNC1H1, TMEM182, MDN1, EFNA3, STK25, CPAMD8, IDO2, FAM13A, USP43, CAPN10, NEIL3, ZC3H3, NBAS, ABHD5, TAF2, ETS2, AQP1, SEMA3C, LHFPL2, SOX8, ADM5, PPIB, GPRIN3, SLC30A4, SNIP1, RSPH3, RALB, OPN5, FAM110B, CENPV, STOX2, CXXC5, C3orf22, ABCA4, FTO, F2R, FHOD3, RAPGEF2, LYSMD3, TBL2, RFX4, CPA3, MYH10, CLEC16A, CENPU, NCOA6, EVPLL, CBX1, CEP135, RAB39B, MTARC1, SMPDL3A, RGS17, FRMD4B, STAB1, EFCAB11, ADARB2, CYP2J2, GPAA1, IRF2BP1, C2CD5, ARMC7, HMGN1, PGBD1, SFSWAP, DCLK3, CRYM, NUDT19, ARHGEF10, ITFG1, ADCK2, LSAMP, BAG2, SORT1, SIN3B, TRIP6, RNF166, FAR1, TEAD1, CHCHD3, VAMP3, WWC2, ZBTB5, DOT1L, ZNF598, CHRM3, AXIN2, RAB15, NUP35, PROKR1, UBALD1, LIMD1, RINL, FRMD6, FBN1, ARHGAP15, RNASE7, IL12A, WASF2, ATAD2, ZC3H11D, GRK2, HAVCR2, ZNF267, TMEM154, TBC1D16, CCL18, TBCD, TENM2, KAT7, BFAR, SGMS1, SLC22A23, TMEM260, PRPF40B, SIK3, SIPA1L3, FAM131A, THOP1, ANKRD26, CLVS1, SLC22A11, PCNT, MYEOV, PTGDR2, ARHGAP45, MR1, ZNF326, TIMM13, EVI5L, CYP2F1, CLASP2, ARL8A, YTHDC2, EIF3F, MGAT5, CAMKMT, TRIM8, LRPPRC, RCAN2, MAT2A, SAMD11, SPINK7, KIAA0513, NLGN1, NODAL, EFNB2, COL6A6, SNX32, IDUA, GRIN2C, AK9, ZMAT2, PDE11A, ZBTB38, PLEKHG1, KDM4A, TLK1, HCK, GOLGA3, TRIM71, ZNF671, HTR1E, RBM12B, SELENOK, DOCK2, KLHL8, C18orf54, CUX2, RAF1, TNXB, ATIC, FASLG, BRD10, SFMBT2, LINGO3, DHX33, NPB, RAD54L2, FANCC, BBLN, ZNF668, STX11, RHEX, EMC2, OR5W2, ABI3BP, NCK1, NLK, RBM3, ALCAM, SLC17A2, TPP2, NAGK, HES2, ZNF630, PCGF2, DOCK10, CDX2, BRIX1, SLC4A5, TNRC18, PPP3CC, TRPS1, MPZL3, CREB3L3, PAPOLA, AGTPBP1, E2F2, GPC6, CNTNAP2, DEPTOR, FBXL22, MAGI2, HSD17B8, S100A5, ATP8B1, RBM26, KRTAP4-1, HOXB4, SMIM3, BRIP1, SELE, NOTCH1, MTSS1, PROCR, VAMP4, SPEF1, DLGAP2, SKIC2, LAPTM4A, PTPRG, SLC35D4, CD226, APOL6, CARD11, GNS, E2F8, ZNF382, CPN2, LDLRAD3, TRAF3IP3, PDHB, FAM120B, SLC43A1, ZNF236, MAP4K2, ARL15, LNX2, B9D1, KLHL33, LIMS1, ANKRD31, GATA4, PRR14, EXOC6B, NUCKS1, PRPF19, PHRF1, TARS2, SSU72, DCSTAMP, PARD3, TBL3, TMEM63A, IGFBP7, LDAH, CDC73, CORO2B, MTA2, SLPI, RPS6KL1, WNT3, IL12RB2, SHROOM2, SH3BGRL2, SYTL3, SAMTOR, ATP10B, HTRA3, SYT11, SSMEM1, KRTDAP, FBXL3, DORIP1, H6PD, UBR5, MAS1L, CASR, GRB14, SYT10, DUSP16, ASAP1, DCUN1D3, KRTAP4-4, RNF181, FTL, CES4A, LY6G6C, LIPF, TCERG1L, RAB3B, CD160, RHEB, ZDHHC18, VSTM2A, SSBP2, STT3B, C2CD4A, PPP2R5B, CDH10, NELFCD, AVPR1B, CPNE2, GPX3, PAWR, RUFY1, FOXR1, TRIM65, GET4, ART3, MIIP, NR2F6, TNFAIP8, PDE3B, KIAA0319L, SLC71A1, FBXO47, CPSF6, FADS3, CSRNP1, BRF2, RAB8B, SKOR1, SNAPC5, OXR1, GLCCI1

Column: 13059_2016_1041_MOESM2_ESM.xlsx-Table_S3-Gene_annotation
Genes (454): PDGFRA, GBP7, KALRN, ZFP1, HYCC1, UBALD1, FBXL22, CAMSAP2, TMEM209, RAF1, AFF1, ITGA11, GPR65, CIROZ, PDHB, SBK2, GOT2, MIA2, FLT3, FBXO10, SMC3, GET1, LDAH, UPF1, CPAMD8, CYP2F1, BRF2, CCDC154, RLF, DDX60, PLEKHH3, COL6A6, SLC43A1, AIM2, SELENOK, GCN1, COL23A1, ZNF598, MAN1B1, EHD1, PEX11G, SMPD3, ADCK2, PIK3CD, STX11, MR1, MGP, ZSWIM6, RAD51B, LMTK3, PIK3R1, IFRD2, SLC2A1, XRCC5, CUX2, ZCCHC24, FANCC, MIMS2, ADGRB2, PPTC7, TRIM26, ZNF639, LSAMP, CDH23, KDM4A, OR52H1, FADS3, BHLHE41, LY9, DAB2, IMMP2L, PHRF1, FEM1C, CRYL1, RPS23, PI4KB, GATA4, ZNF816, PPP3CC, EDIL3, SLC4A5, IQCH, DPP4, HPS3, PRAG1, AS3MT, BFSP2, CEMP1, FAR2, TACC3, HSPA1L, CYP2S1, IRF6, PRRX2, CEP135, UBR5, DENND4C, NRXN3, OR14J1, ALCAM, RALB, AGTPBP1, MYO1E, ALAD, CETP, COA5, PCDHB4, TOPAZ1, BMP8B, SLC44A4, TMEM182, CCDC27, BCL2L15, GK, VTCN1, FBXO8, ARHGAP15, FRY, RNF141, CCDC175, GAD1, LMTK2, RND3, TTC21B, IL1A, CLPB, LIPF, PTGER4, TMEM45A, RIN3, CLEC16A, F2R, COBL, WNT10B, EIPR1, SLC17A2, SH2D3C, GLCCI1, RPS6KL1, CRIM1, JSRP1, SPINDOC, CCDC186, SPRR2D, SLC52A2, FARP1, CPEB3, HES2, KRTAP4-4, EOGT, ZNF77, CCDC88C, ISG20, TBC1D19, NHLRC4, ETS1, BDH2, PDCD1LG2, SYT11, DMXL2, CHRM3, HTR6, FAM53A, SLC71A1, DPY30, NUP35, PRICKLE2, ORAI3, EXOSC8, ALB, CCDC136, CCDC146, RANBP2, MYH7, MNDA, NPB, TRIM71, RHEB, TRPS1, PDE11A, KCNH8, PCSK4, DOT1L, ARHGAP29, PPP4C, PLA2G4A, ZSWIM8, NUP153, MDN1, LY6G5C, HDAC4, PROS1, PPP2R5B, RAB22A, CDX1, KDM4B, FAT1, MAPK8IP1, ID3, MIGA1, NFKBIE, DARS1, GRK2, ACTN2, RAB3GAP1, P4HB, CABLES2, HMGN1, GAN, MED27, CD160, ZC3H11D, ZNF469, TRAM2, LRP1B, CCL2, HOXB4, SERPINB10, GPR39, ARHGAP45, IL26, FAM117A, NIPAL1, HMSD, GALNT2, NODAL, FMNL1, DCLK3, SLC45A1, SPINK7, EXOC6B, MMEL1, CEACAM4, OR5W2, ICAM3, ERICH1, TUFM, BAHCC1, ZBTB9, SPRY1, FOXP1, HSF2BP, HCRT, SCN4A, C5AR2, RHEX, RICTOR, TMEM154, OR5AN1, TMEM260, DOCK10, DPY19L3, MOSMO, HMX2, DENND6A, BARHL2, DUSP16, SSBP2, GPR31, THOP1, ARHGAP22, BMP6, NUP93, NT5DC1, VAMP3, DVL2, VRK1, JAKMIP2, RPGRIP1, STT3B, SLC35D4, WDR36, RPP21, BCL9, ALDH7A1, TOR3A, NUDT19, VAT1, GPAA1, HCN3, ASCC1, TBC1D9, CLN5, IWS1, CPA3, EGFL8, SIDT2, SOX5, CDH20, GPC6, CAPZA2, SSU72, IL12RB2, BIRC6, CROCC, C5orf58, LASP1, TMEM139, TAS2R40, CNR2, CFTR, CHST2, KRTAP2-4, NSUN2, GYG1, RAB1B, USP43, BRIX1, RPTN, SLPI, ANKLE1, NOS2, ELOVL5, ADARB2, VAT1L, KRT28, PDX1, RAB40B, COL1A2, ANK3, ITFG2, CENPU, SORT1, CARD14, APC, DHRS4, AARS2, S100A8, EPC1, MAN1C1, PIP4K2A, MTHFD2L, ARL8A, BMPR1A, ASH1L, RNF139, TPP2, ACTRT3, FAM120B, KRT23, ADAMTS2, MPZL3, NOA1, VAPB, MFHAS1, SIK3, LBH, PRPF19, RBFA, PDE3B, EFR3A, SPMIP4, TRIM27, TRIB3, DOCK2, MX2, AQP2, PDE6D, SPACA3, CNOT12, MUC6, STK32B, MCPH1, CXCL6, SKIC8, WIPI1, GNS, FAR1, NCK1, GTF2F2, FLT1, STAB2, ITGA4, ZNF282, ZFYVE28, TNXB, CLASP2, RNF115, TAF2, SLC7A5, YTHDC2, BAZ1B, WNT3A, EBF4, ZNF24, ZBTB11, PTPN6, DGKQ, FAM174A, CFAP97, ADORA3, ITFG1, PCGF2, SERINC5, FILIP1, RPF2, SEMA3E, SCARA5, MYH10, PRMT8, SKI, ITPRIP, ERF, CDK14, CDKAL1, TRPC3, C2CD5, TNS3, TRAF3IP3, UNK, XPO1, ITPR2, MAT2A, TENM2, SEMA3C, PINK1, GALNT9, INKA1, PARD3, WWC2, VWA7, YEATS2, JAK1, CYP2C8, PAPOLA, RRP15, EIF3F, SAYSD1, USP36, IGFBP7, SGMS1, ZNF326, CAMK1G, CMPK2, GRB14, SCAMP1, TMEM52, CD177, RBM12B, SIPA1L2, PHACTR1, PRKCQ, STAMBPL1, UNC5A, ASAP1, TNFAIP8, GRHL1, TBCD, HYAL1, RSPH3, GYS2, SNORC, C1orf53, CA3

Column: 13059_2016_1041_MOESM2_ESM.xlsx-Table_S4-refGene_annotation
Genes (13): DCLK3, SNRPA, AIM2, PROS1, PM20D1, SAMD11, MAZ, SLPI, MPIG6B, HRNR, CETP, SLC52A3, SEC14L1

Column: 13059_2016_1041_MOESM2_ESM.xlsx-Table_S5-Gene_annotation
Genes (40): ATG2A, EHD1, ADAMTSL4, PRKN, PSMB6, CLN5, LY9, DHRS9, SPON2, CETP, RAD51B, PROS1, GYG1, AFF1, ARFGEF3, GNB5, ISG20, TRAF3IP3, LRP8, PTPRK, OSBPL3, TCIRG1, UBALD2, DCLK3, CRYL1, AARS2, AIM2, MED21, RBPJ, EDF1, PTPRN2, KIF13A, GPRIN3, USP36, SPIN1, LRRFIP1, PRKCZ, GLB1, HCRT, OPN5

Column: 13059_2016_1041_MOESM2_ESM.xlsx-Table_S8-Gene_annotation
Genes (466): ARHGAP15, CXCL6, DPY19L3, TMEM182, AHNAK2, WDR36, FBXO10, ZNF326, TMEM45A, PDE3B, PINK1, CYP2S1, SEMA3C, MAN1B1, SPACA3, PHRF1, SKI, LRP1B, SELENOK, BAZ1B, CFTR, PAPOLA, DPP4, IGFBP7, CDK14, SLC71A1, RNF141, TBC1D9, ICAM3, EDIL3, ZC3H11D, FLT3, HCN3, PDCD1LG2, SLC2A1, HYCC1, PRAG1, TTC21B, BRF2, PLEKHH3, BFSP2, ALCAM, MR1, CARD14, SIK3, MIGA1, CPA3, AARS2, GAN, FAT1, CUX2, TRAM2, MYO1E, WNT3A, MIA2, BMP8B, RPTN, KRTAP4-4, CRIM1, DHRS4, SIDT2, TOR3A, FAM53A, SLC7A5, IL12RB2, RPP21, RRP15, CACNA2D1, NIPAL1, SLC52A2, MUC6, BCL9, SERPINB10, RAB40B, BDH2, CMPK2, CYP2F1, ALB, CCDC175, ZNF816, TRPS1, TNS3, GBP7, SYT11, ZNF77, FAR2, DAB2, SCAMP1, FBXO8, SCARA5, GRHL1, CCDC146, CD177, ZBTB11, ZNF282, PPP4C, TUFM, SLC35D4, IL1A, CCL2, DGKQ, SSU72, ZNF598, EIPR1, STT3B, CRYL1, CCDC136, ST6GALNAC3, ASCC1, ACTRT3, F2R, EGFL8, WWC2, RSPH3, AQP2, OR5W2, PARD3, HDAC4, RPS6KL1, HSPA1L, KCNH8, IFRD2, KRT28, CLASP2, VAPB, PEX11G, OR5AN1, RLF, SIPA1L2, OR14J1, CEP135, DCLK3, ALDH7A1, UNK, ID3, CA3, TXLNA, ADCK2, ANKLE1, MPZL3, PDX1, PIK3R1, TRIM27, C2CD5, TPP2, RBFA, ZFP1, SPMIP4, APC, UNC5A, CCDC27, PTPN6, FLT1, BIRC6, INKA1, EPC1, SPINDOC, PPP2R5B, UBR5, ELOVL5, BARHL2, SPRR2D, S100A8, HSF2BP, PDE11A, CEACAM4, UBALD1, BAHCC1, SLPI, ZSWIM6, NOS2, MYH7, EXOSC8, SPRY1, AIM2, EXOC6B, DVL2, MCPH1, IQCH, ANK3, NUP35, BMP6, DOT1L, CEMP1, MMEL1, MGP, VAMP3, PTGER4, HYAL1, CCDC154, CHST2, SAYSD1, CFAP97, RAB1B, TRPC3, STK32B, ARHGAP29, DARS1, PIP4K2A, IWS1, ADORA3, BMPR1A, PDE6D, RND3, SLC17A2, PIK3CD, ARL8A, RBM12B, JAK1, GAD1, MED27, SORT1, RNF139, TOPAZ1, MNDA, COL1A2, EIF3F, GRB14, LMTK3, SKIC8, PRMT8, FILIP1, ALAD, DMXL2, CAMK1G, ORAI3, IMMP2L, GPC6, PI4KB, FRY, TACC3, PRPF19, FAM120B, VAT1L, HMGN1, GALNT2, MIMS2, CNR2, PDGFRA, GPAA1, ARHGAP45, ISG20, COBL, SEMA3E, GPR39, CENPU, DDX60, ITGA11, GPR65, NCK1, ASH1L, VTCN1, GET1, TRIB3, DUSP16, IL26, C1orf53, SCN4A, NUP153, SBK2, SOX5, NPB, CAPZA2, PPP3CC, ARHGAP22, COL6A6, ZNF469, OR52H1, YEATS2, SMC3, EBF4, HTR6, MAT2A, TAF2, GTF2F2, CLN5, RPGRIP1, CPAMD8, RANBP2, TSNARE1, PRKCQ, SNAPC5, SGMS1, HMSD, DENND6A, CDH20, TAS2R40, GRK2, TMEM139, GLCCI1, NUDT19, ZFYVE28, RALB, RICTOR, MAN1C1, CLPB, ADAMTS2, RAB3GAP1, STAB2, NAA25, CIROZ, NFKBIE, CDKAL1, TMEM209, NAGK, ERF, TNXB, FEM1C, XPO1, TRIM71, HCRT, ASAP1, LMTK2, DNAJB6, ERICH1, GYS2, COL23A1, SSBP2, P4HB, MTHFD2L, HMX2, NOA1, PLXNA2, PLA2G4A, TENM2, LY6G5C, PCGF2, RHEX, EOGT, RPS23, TMEM260, CLEC16A, GNS, PHACTR1, GATA4, SLC4A5, GOT2, SLC43A1, DOCK10, CETP, CCDC88C, GALNT9, LDAH, BHLHE41, SERINC5, KRT23, VAT1, NAV1, KDM4B, ETS1, JAKMIP2, NODAL, CCDC186, TBCD, CD160, PCDHB4, ADARB2, ACTN2, WNT10B, NUP93, AGTPBP1, ITFG2, GPR31, THOP1, FAM117A, ITPRIP, FMNL1, LIPF, TBC1D19, NSUN2, CYP2C8, ITPR2, MOSMO, FARP1, TRAF3IP3, PROS1, NT5DC1, TMEM154, VRK1, HES2, MYH10, SNORC, FBXL22, MAPK8IP1, RNF115, ITFG1, BRIX1, MDN1, PDHB, ADGRB2, DNAJC10, EHD1, RAF1, IRF6, HPS3, KRTAP2-4, LASP1, SLC45A1, PPTC7, SMPD3, ZSWIM8, C5orf58, ZCCHC24, RAB22A, CNOT12, LSAMP, CDH23, RHEB, FAR1, FANCC, DNAJC19, TRIM26, ZBTB9, CABLES2, CHRM3, BCL2L15, USP36, DENND4C, ZNF24, COA5, GCN1, WIPI1, C5AR2, KDM4A, LY9, CPEB3, AFF1, RAD51B, JSRP1, TNFAIP8, STX11, MFHAS1, HOXB4, RIN3, YTHDC2, CDX1, LBH, SLC44A4, TMEM52, GYG1, UPF1, MX2, FOXP1, PRICKLE2, KALRN, USP43, SPINK7, RPF2, CAMSAP2, ITGA4, VWA7, AS3MT, FAM174A, XRCC5, NRXN3, DPY30, PRRX2, NADSYN1, NHLRC4, DOCK2, ZNF639, FADS3, SH2D3C, STAMBPL1, EFR3A, CROCC

Column: 13059_2016_1041_MOESM2_ESM.xlsx-Table_S9-Gene_annotation
Genes (67): BEND3, CYP2S1, AP2A2, CEP15, PTPRG, GNAO1, UCP2, VAPB, CDKAL1, ZNF598, TNS3, DFFB, MPPE1, MED12L, RHOB, WDR24, FOXK2, STARD7, USP13, ZNF554, SYT11, JCAD, PEX14, GRHL2, HRC, PROS1, TBL3, SLC25A35, CYP11B2, ATP5MK, TMCO6, HPS3, HOXA9, GATA4, RANBP2, USP36, CHMP6, YTHDC2, RASA3, RSPH3, PKD2L2, BMAL2, ZCCHC7, ADARB2, SBSPON, SFN, SATB2, LSM2, LAMB4, PTDSS2, OR2T1, LPCAT1, TTC12, DNAJC10, HSPB2, NIPAL3, WDR33, FANK1, EBF3, MEGF6, CCDC186, GBF1, FBXO8, RFNG, CMC2, CHCHD3, ARF3
